Paper: PMC9397638
Source: Rummagene, which extracts columns of genes from supplementary tables. Genes are given as human symbols even where the study used another organism, and not in the table's order.

Column: 447.nxml--Unnamed_0
Caption: We also identified several senescence-related genes, whose expression was significantly changed upon ERK5 KD (**Table 1**)  Senescence and SASP-associated genes significantly deregulated in SK-Mel-5 and A375 melanoma cells upon ERK5 genetic inhibition. Data for shERK5 referred to average results from shERK5–1 and shERK5–2Gene symbolHIST1H3BHIST1H3FHIST1H4BHIST1H4DHIST1H4EHIST1H4HHIST1H4JHIST1H4KHIST2H3DHIST2H4AHIST2H4BRBL1LAMA1CDC25ALIN9CDKN1BCXCL1CXCL8CCL20IGFBP7TP53RRASAKT3
Genes (23): AKT3 CCL20 CDC25A CDKN1B CXCL1 CXCL8 H3C13 H3C2 H3C7 H4C11 H4C12 H4C14 H4C15 H4C2 H4C4 H4C5 H4C8 IGFBP7 LAMA1 LIN9 RBL1 RRAS TP53
